Gene lists read by software from the paper's tables and supplementary files (Rummagene). Names were converted to human gene symbols, whatever the organism studied; row order is not kept.

Genes (72): CD80, BTLA, TLR7, GNPTAB, CLEC4E, AGER, TNFSF18, CD40LG, CD244, CD44, AIM2, CD28, CD27, RIGI, PDCD1, CD274, CGAS, HMGB1, TMIGD2, TREM1, FPR1, IL1A, NLRP3, FPR2, CD160, TLR3, TNFRSF14, CD200R1, TLR2, TLR4, CTLA4, TNFSF15, TNFRSF25, TIGIT, HMGN1, VTCN1, IDO2, P2RX7, PPIA, HSP90AA1, TNFRSF9, IDO1, TNFRSF18, HSPA4, CD48, ICOS, HAVCR2, CD86, IL33, NRP1, TNFSF9, TNFRSF8, CASR, TNFSF4, ROCK1, TLR9, LAG3, TNFSF14, CD200, CD40, CLEC7A, TNFRSF4, IFIH1, HHLA2, LAIR1, BCL2, PANX1, CD70, KIR3DL1, ICOSLG, CD276, LGALS9
Column: ms9-87-8170.nxml-Table_4-Analysis

Paper: PMC12688881
